Paper: PMC1401514
Gene lists read by software from the paper's tables and supplementary files (Rummagene). Names were converted to human gene symbols, whatever the organism studied; row order is not kept.

Column: gkl058.nxml--Gene_symbol
Caption: are oncogenes, candidate target genes for tumor therapy, or genes with known carcinogenic functions (**Table 1**)  Biological functions of representative genes detected in this workALKBCL10ERN1MTCP1SAFBASRGL1DHX9STAG1CDK5R1RASSF1SRA1TNFSF12CST3EGR3CCNL2SEPW1SYNPO2ZDHHC13
Genes (18): CST3 ERN1 TNFSF12 ASRGL1 ZDHHC13 CDK5R1 DHX9 RASSF1 EGR3 BCL10 SYNPO2 SELENOW SRA1 CCNL2 ALK SAFB MTCP1 STAG1

Column: nar_34_5_1532__Supplementary_Table3.xls-Sheet1-Unnamed_1
Caption: [Supplementary Data]
Genes (35): DHX9 CSH2 MTCP1 ZFYVE1 ARL6IP5 ALK STOM SELENOW BCL10 APCS IREB2 KAT8 DGUOK MKLN1 APBB2 NDST2 LRRFIP2 CDK5R1 CLCN5 STK3 ZNF571 SRA1 NAGLU HOXD4 HUWE1 DR1 SPAG7 SEMA6B BIN3 TNFSF12 GABARAPL2 CST3 RASSF1 FZD5 SAFB
